Paper: PMC8564479
Gene lists read by software from the paper's tables and supplementary files (Rummagene). Names were converted to human gene symbols, whatever the organism studied; row order is not kept.

Column: Table_1.xlsx-TableS1-TableS1_List_of_CNAexp_left_and_METexp_genes_right_Q_Values_are_P_values_adjusted_using_Benjamini-Hochberg_procedure; Table_1.xlsx-TableS4-TableS4_A_list_of_subtype-specific_genes_from_CNAexp_Bold_red_texts_indicate_genes_appeared_in_Foundation_One_testing
Caption: Click here for additional data file
Genes (175): CCDC174, HESX1, RAB5A, TMEM70, ADHFE1, COPS5, ZBTB10, PDE12, VILL, RAD18, IL17RD, ASPH, TKT, RMDN1, TGS1, BHLHE22, EMC3, JPH1, HDAC11, HEY1, SYN2, SLC6A6, ARL8B, CAPN7, XPC, CRELD1, YTHDF3, LMCD1, SATB1, TRAM1, UBXN2B, ASB14, ZNF621, SRGAP3, RRS1, ARF4, SOX17, NCOA2, SLC25A38, MTFR1, CTDSPL, MTMR14, ZC2HC1A, THUMPD3, EIF1B, KCTD6, PLOD2, PLSCR4, TOP2B, SUMF1, MCM4, RPL32, SEC13, PRRT3, E2F5, CEBPD, LRRFIP2, RPL15, BHLHE40, SETMAR, BPNT2, BRPF1, ROBO1, TCEA1, ATP6V0D2, RPUSD3, TOX, TAMM41, STAU2, OXNAD1, ARMC1, CA2, LSM3, DPH3, ZNF619, FHIT, RPSA, IL17RE, CTNNB1, MKRN2, FAM110B, CCDC12, SSUH2, SDCBP, VCPIP1, ARFGEF1, ZFHX4, RPL14, TATDN2, LYPLA1, OXSM, RARB, TERF1, LY96, PCMTD1, ARPC4, PAG1, PRKDC, BRK1, EAF1, PREX2, ERC2, LYN, LACTB2, CHL1, SNX16, WWP1, SLCO5A1, GBE1, TADA3, UBE2W, CSPP1, TMEM40, SBSPON, NR2C2, CHCHD4, ABHD6, PI15, CIDEC, RDH10, ACOX2, ATP6V1H, PEX2, MLH1, TSEN2, JAGN1, TTLL3, PLCD1, CA8, SLC6A11, RAB2A, TTC21A, VGLL4, PXDNL, SPIDR, UBE2E1, TMEM43, OGG1, NKIRAS1, CHCHD7, OPRK1, RGS20, UBE2V2, ALKAL1, VHL, PDHB, FLNB, RPP14, NSMAF, WDR48, METTL6, GORASP1, TBC1D5, MYD88, MRPL15, IL17RC, ELOC, SETD5, PPARG, ACAA1, IQSEC1, CAND2, UBE2E2, ZNF620, CPNE3, KAT2B, RAF1, CHD7, TTPA, ATG7, IMPA1, NGLY1, ZNF704, TMEM68, FABP5

Column: Table_1.xlsx-TableS1-Unnamed_9; Table_1.xlsx-TableS5-TableS5_A_list_of_subtype-specific_genes_from_METexp_Bold_red_texts_indicate_genes_appeared_in_Foundation_One_testing
Caption: Click here for additional data file
Genes (831): CYP2S1, BAP1, FOXL1, ATP6V1C1, COL4A1, HABP2, IMMT, NIPAL2, TEX9, NR2F2, AP4S1, PDK2, TM9SF3, HOOK1, LRRN1, LAMB1, PDIA4, HERC2, SAMD10, SDC4, PCYT1A, MAMSTR, TMEM40, GTF3C5, KCNQ2, RBPJ, BMP7, NIPSNAP1, ZNF345, ITGAD, B3GALNT1, SLCO5A1, RNF213, S100A6, COQ6, LAT, VAC14, OSBPL7, GABRP, SUSD2, RIOX2, GNB5, SLC7A2, NSMAF, IGHMBP2, LGMN, ASB1, TMT1B, SH2D3C, HDAC11, AMFR, FUT1, AGBL5, TSGA10IP, CASKIN2, FUT3, PITPNC1, TIMM17A, SETBP1, ANKRD42, CHIT1, LILRA4, TOMM20L, RHOQ, GRAP2, EVC, GPR65, OSBPL6, TOX2, ARMC9, OR2A7, FZD6, ARMC3, PIWIL4, TST, AHNAK2, ANO1, MMP11, ASPH, PLCD1, STAT3, SPIRE1, FABP3, RPL24, RNF144A, LCP2, TNFRSF8, NTRK3, CUEDC1, TSPAN17, PAG1, MORN1, DNAJC19, NIBAN2, RUVBL1, KIAA1217, HSPA9, B4GALT5, LRRCC1, B4GALT4, ARHGAP15, RBM20, EIF3K, PTPRJ, NLRP1, FCGR1A, PCDHA12, PSMA4, ERBB3, LMO2, NLRP3, DTWD1, SMOC2, TLE5, PLCE1, RFNG, STEAP3, CLCNKB, NR4A2, FSTL4, HCST, DNMT3A, SEC24D, CCDC34, SLC24A4, TESK2, COPG2, CLEC4A, GALNT10, LSM3, STUB1, THNSL1, DLC1, WDFY4, NAXD, IRF1, ZNF433, ZPLD1, CDC25B, MDGA2, ZNF836, TET1, EGR2, HK1, SPARC, LHFPL2, PCOLCE2, SATB2, ITPA, STIM1, THUMPD3, RAPGEF1, ONECUT1, FBXO17, POGLUT2, SETD3, LARP4B, PELI3, COL4A2, NACC2, MAP3K11, RPL22, SLAMF1, PLXNC1, ZNF578, PRELID3A, SH3PXD2B, GALC, TESC, SYDE2, RASL11A, UBOX5, MSRB2, ATXN10, TMEM86A, TRPC6, BMAL1, VPS53, PARP6, CTSC, DAB2, LY9, GPX1, SLC7A8, ZNF875, STC2, CCS, WDR90, SGSH, YTHDF3, BCL3, ADAM21, CFB, FAM169A, TNPO2, ENTPD6, AKAP10, LIMS2, METTL13, CHST3, ULK4, ADAMTS2, CEP72, HSD17B12, TMEM87A, DDR1, ZSWIM4, RHOBTB2, MBP, DHX15, RAB11FIP3, IRAK3, EPS8, IRF8, ACOX3, KCNK13, MTUS1, MYD88, SLC25A45, RTEL1, FFAR3, NFIA, SCOC, AIF1, CSK, TEAD4, SLC25A38, GUF1, SERPING1, LPAR6, POLR1B, SACS, ZBTB12, FILIP1L, TARBP2, POMP, MDFI, CSRP1, TNFSF13, PPP2R2B, NYNRIN, TMEM220, CD226, SP140, ISG20, LRRC27, ZNF704, DOK2, ARHGEF7, EIF1B, ATR, MRPL43, GZMB, STAU2, TRAM2, PDS5B, TAP1, WWP2, TMEM163, KCNK9, ARHGEF18, THBS2, CD300C, FAM153A, B4GALT7, AKR7A2, ZNRF1, CTF1, ATP11B, RDH10, PTPN21, S100B, LAPTM5, MAP2K5, IFT57, IGFBP2, GTF3C1, BICDL1, MLLT1, SCML4, GNA15, IL1RN, SPAG16, TMEM201, ALG12, ATP6V1H, TSPOAP1, PTPN3, MBNL1, SRGAP1, JARID2, ABHD5, TMEM150B, RPL37, NCOA3, IL16, SRGN, SULF1, MAPKAPK3, LAMB2, SLIT1, RADIL, NADK, ADAM15, SRC, CD74, RAPGEF3, HSH2D, NOL10, CD48, SEMA6B, PFKP, FBP2, PLSCR4, UNC119, IGSF22, HEY1, LMCD1, DLG2, ELL2, TPD52L2, KDELR3, HPCA, MANSC1, PHF20, RFPL2, PHF13, CCNG2, TEAD2, PSG5, ELOC, PXDN, GFM1, WRNIP1, TRIO, BTG1, RCSD1, PLEK, KLF11, KLK14, USP40, VKORC1L1, RASL12, S1PR4, SOBP, CDH13, SORCS3, PTPRS, PTAFR, ANK1, BTBD2, HDAC4, NDUFB4, TIFAB, DISC1, DNAJC13, IGSF11, ATG16L1, TMEM175, UBE2N, ACER3, CEP350, PKD2, RC3H1, NECAB2, RPS20, AMZ1, F7, ZNF771, PTPRC, APTX, STK10, LSM6, RNF44, ZBTB38, BAIAP2L2, SDK2, APH1B, DDAH2, RARB, SPRY1, IL2RA, GALM, PPP1R10, TBC1D5, ITPRIPL2, CAMK1D, SH3GLB2, TOGARAM2, FBXL15, ZC3H7A, ALS2CL, NCOA2, OSBPL5, CA12, VCPIP1, SUFU, PDE4B, SIRAL2, IKZF1, UQCRC1, PKD1, DSC2, RSPH10B2, MKRN2, UBE2V2, TNNI2, LSM12, FAM184B, CD27, TWIST2, CD300LF, CTDSP2, NEO1, GIMAP1, DIXDC1, ETS2, COMTD1, ST8SIA1, DCUN1D1, STAM, EZH1, G0S2, ABCC1, FDPS, TBCCD1, AUH, C1QC, RUSC2, MNT, C1QA, HNMT, KLF10, PROS1, EFEMP2, BCAT1, FILIP1, IER5L, FNBP1, NR1D2, PARP4, ITGAX, PER1, KLF2, B4GALNT3, ZNF696, CC2D2A, TPX2, CD300LB, ZBTB11, IRF2BP2, MEF2C, RPUSD3, NRCAM, GLRX, RAP2A, POMGNT1, OAT, GLRX5, PUS1, CMTM6, SIGLEC8, SGCD, MON1A, ZNF219, CD109, CCL4, RCE1, DDA1, ARL8B, JPH1, HAVCR2, GNPDA1, WWOX, DCTN1, P4HA2, GALNT4, CALHM5, RNF5, ACOT8, DYNC1I2, MED11, SLC41A1, TFAP2E, SLC45A4, YPEL3, BEND5, KDM2B, BTRC, PRKCA, WIPF3, PDXP, DRAP1, ADAP2, APLNR, TSC22D1, PCMTD1, NKIRAS1, LETM1, SALL2, LIME1, GRAMD4, GAMT, KIAA0513, SPOP, SERGEF, HTRA1, SEMA3B, E2F5, SERPINA1, SERPINB9, SLC36A1, CDH5, TCEA1, CRAMP1, FZD7, HIF1AN, GLRX2, ARPC1B, LRPAP1, GZMH, ACAD10, KIRREL1, PTP4A3, CD180, TAGLN2, IKZF4, PRG2, BCL9L, TTLL11, GNB4, ADAMTS4, ESD, DUSP14, TIPARP, PHC3, SATB1, COL22A1, FCGRT, MBOAT2, DNAH1, TIAM1, MET, CHCHD7, IGSF8, CAST, MLLT11, RBM6, RUNX1, CUTA, RCBTB1, PBX1, EFHD2, ST3GAL1, FYN, PDCD6, EDNRB, UNK, CTSA, S1PR2, CALHM2, GARNL3, TAPBPL, BTBD6, LYN, EFS, STAT6, LAMC1, GOLGA4, ACAP1, SPI1, ADCK5, CD8A, SCN4A, PRKDC, RXRB, PAPPA, HECW2, OBSL1, RAB15, SYN2, R3HDM1, ZNF660, ALG3, RGS3, SLC9D1, ADAM9, CERK, RAB2A, DNM1, CCND3, TSC22D4, AOC3, SHLD2, CD37, WDR48, NF2, QRICH1, TMEM39A, LPIN1, CDCA7L, ZDHHC7, SRPK2, MCM4, LAMA5, KDM5B, CCDC66, TLN2, SLIT3, CNST, TMEM68, ATP9A, MAGEF1, SPRY2, MYBL1, ZBTB48, HLTF, LIPE, ARHGAP21, PLXNB1, MRPL15, CDK13, MXI1, CDK20, NMNAT2, SLC38A8, PRAM1, CTSF, BAG2, SPATA13, GASK1B, GGTLC1, AQP11, MAP3K9, NPAS3, ANKRD30B, ZNF154, ZNF785, XRCC5, ZNF710, TJP2, PIK3R5, HLCS, PEX5, PHF1, AACS, SENP5, CCDC40, SMYD3, CYBRD1, CD93, VDR, TIPE3, CHL1, CRELD2, PRICKLE2, GCH1, PRKCD, DDX11, ZHX1, PVRIG, ASAP2, SNX20, GIMAP7, FGD5, CEBPD, REPS1, RPL7, KPNB1, IGFBP7, PDGFRB, TIRAP, SLC49A4, THOC7, KLC3, MPZ, COX17, TRIM69, TACC2, SULF2, MYH14, RBP7, CSF2RB, WDSUB1, CCL3, CNRIP1, HMOX1, KIF9, SVIL, PACSIN3, DEPDC5, C2, PSMB8, LRRTM2, NECTIN1, YWHAB, SIL1, GPD1L, FAM50B, HSPA4L, SLC4A11, ADAMTS14, SERPINB6, IQSEC1, WIPI2, CDC42SE1, CD84, SLC45A3, PIGZ, NPR1, TIMP3, PPFIBP2, UBE2D3, TRAF3IP3, HIGD1B, NCOA7, SAMD13, FDFT1, SLC46A1, TLCD3A, TRPV2, PGGHG, ASAP1, BCL2L12, CLCN6, ITGA6, MINDY1, ABTB2, CLPB, COL18A1, ESRP1, NBN, MCM2, MELK, DENND1A, KIF16B, DSCC1, BRI3BP, ZBTB10, ANKRD23, MMP25, ATP6V1C2, AKT2, NT5DC3, SS18L2, PARVG, RHBDD2, PGBD1, MAP3K13, GSTM2, TRAF5, SLC44A3, GPR107, ST3GAL4, PAFAH1B1, CLCN3, PLPP3, CCDC12, RNF123, RFTN1, CD101, HK3, LYPD3, TRIP10, ENPP2, TTYH3, APBB1, MPL, FGFR1, RBM11, ZNF777, EXTL3, RAP1GDS1, GPATCH1, PPP2R5C, KLF15, CTSW, ARC, CRTAC1, CUL9, STK17A, NF1, TPPP, SGK3, FBXL2, PARP1, KCNIP3, MPRIP, F2R, RCL1, GRIN2A, ARHGEF11, APOBEC3D, RMND5A, COX6A2, PATL2, ENPEP, CHADL, P4HA1, SLA2, RBMS1, DAZAP1, RPP14, SIRPA, SHC4, OSBP2, BRD3, CPLX1, DOCK2, ABHD8, TLK1, NEK4, SULT4A1, VAMP2, SHMT2, SEMA4G, SFXN5, RANBP17, SORT1, CD300A, HIP1, BIRC3, HEMK1, PPP1R3C, ASPSCR1, ITGB3, SBSN, DENND3, VPS13B, RNF13, PLEKHG4B

Column: Table_1.xlsx-TableS3-TableS3_A_list_of_subtype-specific_genes_from_mRNA_Bold_red_texts_indicate_genes_appeared_in_Foundation_One_testing
Caption: Click here for additional data file
Genes (723): GABRP, SOX17, DAZAP1, TLK1, ITPA, LSM12, SPARC, JARID2, NADK, MAGEF1, STC2, HCST, MBOAT2, RGS20, EPS8, ONECUT1, POGLUT2, CRELD2, SLC25A38, TRMU, SGK3, ABTB2, TTLL11, ZNF219, NF1, C1QA, IKZF1, KLF15, ST3GAL4, DDAH2, PLPP3, ACAA1, GZMB, TRAM2, TRPC6, CTNNB1, UBE2E2, PLSCR4, G0S2, SLC36A1, LSM6, PHF20, PRRT3, SATB1, IL16, ZNF578, MAMSTR, COPS5, ZNF433, ADAM9, RNF44, ITGB3, BMAL1, SOBP, NSMAF, FBXL15, ACOX3, MAP3K11, PLEK, MDFI, AIF1, MAP3K9, TAMM41, HTRA1, UNK, CD300LF, ARHGEF18, SLC46A1, LY9, CSRP1, ENTPD6, UBE2N, CUTA, CA8, KPNB1, CDCA7L, KLF11, LSM3, VKORC1L1, RPUSD3, RFPL2, LIME1, RAP1GDS1, MSRB2, CEP72, WDR90, DOCK2, AKAP10, RBM11, CD84, PPARG, THOC7, SERPINB9, SMYD3, FAM110B, SETBP1, IRF2BP2, PDK2, GPD1L, KCNQ2, MKRN2, IGFBP7, GUF1, NEO1, GRAMD4, LRRTM2, IGSF8, S100A6, PHF1, RPP14, LMCD1, DDA1, CCL4, LETM1, ANO1, IL17RC, SLC49A4, SLC38A8, TNFSF13, GASK1B, ZNF875, SNX16, DTWD1, FYN, PDIA4, RC3H1, SIRPA, CDC25B, MLLT1, SH3PXD2B, RAPGEF3, HSPA4L, NOL10, ADAMTS4, CTDSPL, ZNF154, CHCHD7, COPG2, BTG1, LGMN, RFTN1, PEX5, TLE5, DENND1A, KIRREL1, DUSP14, TJP2, LIMS2, ZSWIM4, PSMB8, PVRIG, TSC22D1, NR2F2, SHLD2, HNMT, CD74, PSMA4, HDAC11, KIAA1217, YWHAB, CD300C, SPOP, P4HA1, ZBTB12, CCL3, HIGD1B, P4HA2, PEX2, HSD17B12, SPIRE1, TSEN2, MTMR14, ARHGEF11, IL17RD, TESK2, TRPV2, TST, JAGN1, RXRB, CHCHD4, PTPRS, CD96, CTSC, PGBD1, SDK2, PBX1, PLAGL2, GALC, ARFGEF1, IRF8, ESD, CHD7, MCM2, LIPE, STEAP3, IL2RA, PREX2, AMZ1, RSPH10B2, WWOX, FGD5, S1PR4, HEY1, SSUH2, OSBPL6, VAMP2, FYCO1, BEND5, ARMC1, ELOC, NKIRAS1, TCEA1, ADHFE1, MAP2K5, NDUFB4, SIGLEC8, SULF2, PLCD1, VDR, RBP7, YTHDF3, SPATA13, CSPP1, SFXN5, SEC24D, PTP4A3, GRAP2, VILL, CD300A, CALHM2, TRAF5, HK3, SAMD10, PTPRC, DISC1, APTX, CLCN6, DNAH1, NBN, CC2D2A, IKZF4, MTUS1, ATP6V1H, MAPKAPK3, GPR107, AKR7A2, SEMA3B, YPEL3, GTF3C5, TACC2, CAND2, OXSM, SDC4, TPD52L2, CRELD1, SUFU, RNF144A, SALL2, PARP4, IRF1, RHOQ, TIMM17A, TOMM20L, PPFIBP2, TSPAN17, FZD7, SGCD, GALM, NYNRIN, MCM4, AGBL5, OSBPL7, CTSF, CLEC4A, ENPP2, CD180, TOX, MNT, CD27, SETD5, LYPLA1, LMO2, TRAM1, KIF9, RAB5A, PDS5B, KIAA0513, ARPC4, AUH, STUB1, FFAR3, HDAC4, MELK, NIPSNAP1, CHADL, PRICKLE2, TPPP, DENND3, TMEM175, EFS, ST8SIA1, CLCN3, SEMA4G, SERGEF, FBXO17, TAP1, ADAMTS2, ZNF620, SYNPR, BCL3, PARVG, PAG1, ADAP2, WDFY4, HERC2, MED11, DLC1, GSTM2, JPH1, SACS, CDC42SE1, F2R, CHL1, PKD2, FABP5, DAB2, TM9SF3, PI15, R3HDM1, CEP350, COL22A1, OLA1, XPC, TRIM69, TNPO2, BTBD2, VPS53, ITGAX, PGGHG, LAT, HES6, FOXL1, C1QC, PTPN21, KDELR3, B4GALNT3, PXDN, PPP1R10, FILIP1, RPL32, PCMTD1, CD109, TAPBPL, IGSF11, RHOBTB2, AP4S1, RAB15, COL4A1, RCSD1, ASB14, POLR1H, GAMT, TRAF3IP3, CDK20, SNX20, TGS1, PDXP, SLC24A4, PPP2R5C, GLRX, PKD1, RNF5, KLC3, KCTD6, PRKCA, MXI1, LRRFIP2, ABCC1, RRS1, TOX2, WWP1, TMEM220, APOBEC3D, SERPING1, TEAD2, CSF2RB, EDNRB, GFM1, E2F5, LARP4B, RPSA, GORASP1, KDM5B, SRGAP1, DDX11, SORT1, TSC22D4, CUEDC1, GARNL3, MPRIP, SLC7A2, ACOX2, RNF213, B4GALT5, TKT, BRI3BP, MMP11, FLNB, CTF1, IGHMBP2, PFKP, IGSF22, SRGN, MMP25, TAGLN2, TTPA, LAMA5, LHFPL2, PDE4B, OGG1, SLC44A3, RBPJ, TMEM201, FCGR1A, SIL1, TMEM150B, FILIP1L, TMEM43, EEF1A2, ABHD8, ZC3H7A, SBSPON, EIF1B, DDR1, RCL1, LYN, WIPI2, ALKAL1, HECW2, NLRP1, CD37, LAMB2, C2, OBSL1, PLXNB1, ARHGAP15, HAVCR2, BCAT1, MPL, ULK4, ERBB3, LAPTM5, PRELID3A, MYBL1, MORN1, ALG3, CEBPD, NLRP3, PIK3R5, UBXN2B, LRPAP1, FCGRT, ASAP2, CNRIP1, CCDC34, SPRY1, RMDN1, ADAMTS14, MANSC1, BCL2L12, LCP2, GNA15, THBS2, NIPAL2, SULT4A1, CCDC174, OAT, GLRX5, PTAFR, ENPEP, BIRC3, DNAJC13, CHST3, ARL8B, TTC21A, PDHB, GZMK, GIMAP7, RASL11A, IMPA1, EIF3K, CCND3, NIBAN2, ANKRD30B, ASPSCR1, SCML4, GLRX2, SUMF1, TMEM70, SRGAP3, NCOA3, RPL24, RAB2A, ZNF777, CAST, MRPL15, CD8A, ISG20, SPI1, KCNK9, TOGARAM2, ADAM12, SAMD13, ARPC1B, RARB, ARC, POMP, BRPF1, FBXL2, ASPH, GIMAP1, COQ6, ZDHHC7, CD101, PRKCD, PELI3, CD48, ITGA6, RUNX1, ATG7, RPL14, UBE2V2, MBP, LY96, SRPK2, DNAJC19, ATP9A, OR2A7, TATDN2, TIPE3, TMEM86A, PIGZ, COX6A2, ARMC9, SATB2, BPNT2, HLCS, FBP2, ABHD6, TMEM68, PDCD6, COL18A1, CCDC40, NPAS3, GCH1, MTFR1, RUVBL1, DNMT3A, FAM50B, FDFT1, DHX15, MYH14, SVIL, HEMK1, PITPNC1, DOK2, PTPRJ, CLPB, OSBPL5, ST3GAL1, IGFBP2, VPS13B, RPL15, RBMS1, REPS1, SPAG16, GRIN2A, CTDSP2, OSBP2, ATG16L1, RNF123, EXTL3, TIFAB, EFHD2, ROBO1, RPL37, ITPRIPL2, ATXN10, TRIO, PLEKHG4B, SETMAR, ZC2HC1A, POMGNT1, STAT3, SLA2, SHC4, SERPINB6, HMOX1, RAF1, UQCRC1, PDGFRB, NFIA, SYN2, FHIT, ZNF696, UBE2W, SLC25A45, SLC41A1, UBE2D3, ZBTB10, HSH2D, IQSEC1, TADA3, UBE2E1, MPZ, RANBP17, TERF1, CD93, ACAP1, DYNC1I2, SP140, BAP1, STAU2, TIPARP, LPIN1, BRK1, TMEM87A, RCBTB1, NECTIN1, ATP6V1C2, ZNF710, KCNK13, PRKDC, SH3GLB2, MLH1, PARP6, PER1, CUL9, NT5DC3, AKT2, TNFRSF8, METTL6, DCTN1, EZH1, CSK, NACC2, TFAP2E, CASKIN2, SLCO5A1, ZNF619, CDK13, VGLL4, CPNE3, VCPIP1, STAM, TBC1D5, PCOLCE2, RMND5A, GPR65, PLXNC1, AHNAK2, STK17A, ZNF704, ADAM10, LYPD3, PATL2, RPL22, VAC14, TRIP10, DSCC1, SPIDR, GGTLC1, RDH10, LRRC27, IMMT, ARF4, RAB11FIP3, SLC6A6, BRD3, MON1A, HIF1AN, IRAK3, IL17RE, ADCK5, LRRN1, PACSIN3, TIMP3, SLAMF1, SLC45A4, MET, EGR2, ATP6V1C1, FABP3, GZMH, APBB1, EFEMP2, LRRCC1, GNB5, NCOA2, POLR1B, CRTAC1, MINDY1, RFNG, QRICH1, SDCBP, BAG2, WDR48, METTL13, CCL5, CTSW, CCDC12, SEC13, WWP2, ASAP1, RADIL, ZNF836, HSPA9, XRCC5, PAFAH1B1, LACTB2, PPP1R3C, SLC45A3, MRPL43
